Paper: PMC12589766
Source: Rummagene, which extracts columns of genes from supplementary tables. Genes are given as human symbols even where the study used another organism, and not in the table's order.

Column: 12672_2025_3849_MOESM1_ESM.xlsx-supplementary_table-Gene
Genes (372): H4C6, H2BC6, H2AC25, H2AC4, H3C10, MPHOSPH6, H2BC12L, H3C6, ZNF207, SARNP, HDAC1, CBX3, H2AC20, RFC4, H4C16, ZNF706, H2BC10, EMG1, PTMA, PRCC, LGALS1, TCOF1, HNRNPD, HNRNPK, ADAR, PPIA, CHERP, H2BC7, ILF3, H2AC13, DECR1, NOC3L, H1-2, FABP5, ZMYM3, BRD4, H2BC5, H4C3, H2BC12, ZNF280C, EEF1G, H2AC17, H4C4, H2BC11, NONO, RANBP2, PARP1, JPT1, VIM, H2BC4, GCKR, DDX17, HSPE1, PFKM, RPS27A, FKBP3, H2AX, H2AC14, G6PD, FAM50A, SMARCC1, ILF2, H3-3A, PCBP1, ALB, AHNAK, HNRNPA1, PSME3IP1, YLPM1, CBR1, PHC3, HDAC3, H2AC12, JPT2, RECQL, S100A6, H2BC9, H3C1, DDX39A, EIF4H, H3-3B, PPIL4, DDX5, ALDOA, SF3B1, SAFB, ALDH1A1, CALR, GAPDH, H2AC15, H4C13, RPL14, HDGFL2, HLTF, SF3A1, LRPPRC, H2BC18, RPL22, ZYX, LCP1, H4C14, NUP133, H3C2, SRRM1, H3C4, H2AC1, DDX46, H2BC17, THUMPD1, EEF1A1, H2AZ1, SUMO2, ENO1, PABPC1, H2AC11, KHSRP, CACYBP, CCT5, SRRM2, HNRNPL, NCDN, PRKDC, SNRPA1, FUBP1, LEMD3, RPL29, CALM1, DDX3X, GATAD2A, CDYL, FLYWCH2, PPP1CC, PSMA7, PCMT1, HNRNPC, H3C7, CCNA2, RPS11, KHDRBS1, H2AC19, H2BC21, DHX9, IARS2, HMGA1, TP53, RPA1, UBE2E1, EIF3D, HNRNPU, CBX5, BOLA2, ADNP, TOP2B, CNN3, STMN1, CWC15, H2BC13, WAS, S100A11, GATAD2B, H3C8, SET, H4C9, PES1, RIMS1, PDLIM1, ARID3B, ARPP19, PABPN1, DDX21, THOC2, SATB1, TRIM28, H3C15, RPL5, PRAM1, H2AC16, MAP2K4, CDV3, WIZ, TRIR, SUB1, ZC3H18, CD2BP2, CRABP2, H4C8, CHD4, H2BC1, PTBP1, H3C3, METTL3, H3C13, TMA7, HMGN2, H2BC14, GFAP, UBE2M, SMARCC2, RFC1, PCBP2, PFKP, H2AZ2, NUDT5, SPR, GTF2F1, RBMX, NSUN2, CNN2, TSSC4, CALML5, ACAT2, H3C12, ARID3A, RPL13, DDX18, MNDA, SH3GL1, RRP1B, SSB, H2AC21, TERF2, ZNFX1, H4C11, NOLC1, ECHDC1, H4C15, SFPQ, XPO5, BTF3, NUP50, HMGN3, H4C5, TMSB4X, YTHDF2, CSRP2, HMGN4, DDX39B, ARGLU1, RPS23, NOP2, UPF1, EDF1, MKI67, SIRT3, HCFC1, H2BC8, IRF2BP2, EEF2, ACIN1, HMGN1, BZW1, EP300, U2SURP, RCC2, MAPRE1, H1-3, GTF2I, RACGAP1, HMGB1, H4C12, MYH13, H2AC7, DDX42, ZRANB2, PSMC1, H3C14, H2AC6, EIF4G1, CEBPZ, PRPF6, CDC5L, EIF4G2, NUCKS1, WDR33, EHMT2, NUCLEOLIN, RBM39, PPP1CB, U2AF2, SOD1, PCNP, DDX41, KIF2C, ALDOB, H1-5, TKT, PGK1, H2BC15, IK, DFFA, XRCC4, MTA1, RBM10, RB1, C19orf53, MDC1, MTA2, SMC3, HNRNPF, PAK2, CALD1, COPS4, GIGYF2, LAP3, RBM25, TPM4, DHRS7, CSRP1, PHF6, HSDL2, H3C11, NHLRC2, EAF1, MAGOH, PPP1R2B, RSL1D1, CFDP1, HNRNPM, NPM1, WBP11, DHX16, NUDT21, H4C2, ALYREF, LSP1, VARS1, H2BC3, SIRT1, HNRNPH1, IKZF1, PRDX1, H2BC26, PFN1, KRT1, RAN, PDAP1, EIF3J, RALYL, HDGF, H2AC18, MAGOHB, TPR, RBM14, POLDIP3, MBD2, RBM17, SIRT2, ZC3H4, SRP14, HEXIM1, ENSA, HDAC2, MBP, BZW2, S100A4, MSN, H4C1, THRAP3, PPM1G, JMJD1C, RPL24, PKM, TMPO, BCLAF1, ARID1A, H2AJ, LDHB, NEFL, SMARCA5, H2AC8, KRT10, IFI16

Column: 12672_2025_3849_MOESM1_ESM.xlsx-supplementary_table_1-The_results_of_genes_with_significant_differences_in_differential_analysis
Genes (1178): TXLNB, TNFRSF12A, SPINK7, PBX1, PLEKHA6, TIMELESS, TFF3, CDC6, PIMREG, ACADSB, SYNM, CA6, ACHE, KIF14, FOXD1, CP, NBEAL2, MYL1, TP63, RHCG, IL4I1, CCL2, ASPN, GCNT3, MYH14, STEAP4, YEATS2, MB, TSPAN8, AADAC, MYOT, MAGEA3, OGN, SPC24, CPEB4, PTN, PLAUR, BST2, KLK12, PHKG1, USP18, ALDH2, EXT1, BIRC5, CLIC4, PCLAF, TCAP, FABP3, RBP1, ENDOU, SLC20A1, BMP1, ACER1, PPP1R18, CXCL17, TTN, SLC34A2, PAIP2B, PHYH, GATM, C9orf152, TIMP4, AQP1, PLOD3, AIM2, CKS1B, TGFB1, CHI3L2, MAMDC2, KRT36, OAS3, PRR11, TNNT3, KRT24, HTRA3, MANSC1, IL36G, TMEM158, INHBA, STATH, CKS2, ANGPTL1, SYNPO2, PTHLH, COL6A3, AURKB, CRAT, MAOB, CDC20, TMEM38A, HTRA1, LPO, CXCL13, SLC7A8, ALPK3, MGST1, BUB1, TNNC2, CD276, AMTN, CTSV, TM7SF2, IL11, CCDC69, E2F7, KRT5, NXPH4, MUC7, SLC16A1, MYLK3, RCN3, CCL20, KREMEN2, FKBP10, AEBP1, EHF, TMSB10, ALDH1A3, MUC20, ACAT1, HPGD, TF, PLAC8, RBM24, TPBG, CLDN8, IGF2BP2, MYBL2, AGRN, ASAP3, HTR7, CTSC, FOXM1, FOXF2, GAS7, COQ8A, H3C10, ENO3, TMC4, PLIN4, HAS3, LRRC26, COL5A1, FADD, CNFN, CYP2C18, MYH7, SCARA3, MYOZ3, HMMR, CGNL1, MLIP, NETO2, ALOX12, FEZ1, PTTG1, NFIX, VCAN, SLC25A4, ECHDC3, FCER1A, PDLIM3, CLMB, EMP1, HBB, DLK1, SCEL, KLHL41, FEN1, MSN, GSDME, GBP5, CNGB1, TC2N, CLDN7, HTN3, KIF1C, SORBS2, SLC26A2, SPDEF, SPP1, PTGFRN, LIMCH1, NID2, CLDN23, CLCA4, PSMB9, PDGFRB, GPD1L, CACNG1, CIDEC, PPP1R1A, FAM107A, PTK7, MISP, BEX4, LPCAT1, TNFRSF4, TNFRSF18, FBN2, TONSL, MAL, DUSP9, TINAGL1, VWA5A, FMO2, GPT, SCIN, IL1A, ZNF106, TJP3, GINS2, HMGB3, ITGA5, GPR176, COL10A1, SLC13A2, LRRC20, TNNI2, CWH43, TPRG1, LTBP1, MYLK2, KIF2C, PLA2G2A, MMP11, HOXD13, IFI27, CAVIN2, ENO2, PPP1R3C, C7, ANXA1, PPP1R1B, ALDH3A1, SCNN1A, WFDC2, KAT2B, CCNE1, HOXC10, HLA-C, ADH7, RRAD, TMPRSS11B, ADAM8, CYP2F1, LYNX1, TPPP3, CAV1, GALNT5, RBM47, MCM7, ASF1B, PLAC9, CLIC6, PTK6, CAPN5, SPINK5, UBE2C, SMCO1, SCARA5, ITGA6, BPIFA1, PKP1, SOD3, FAM25A, GDPD2, STMN1, NDE1, FST, FXYD5, BARX2, ACSL1, KRT80, GABRP, MRGBP, EIF4EBP3, SLURP1, MYO1B, TMEM45B, IL1RN, APP, ELAPOR1, MUC22, TENT5B, PEBP4, HMGCS2, CLEC3B, CST4, RIGI, FOXA1, TGFBR3, P3H1, BNIPL, ADA, KIF23, NCCRP1, SELENBP1, GALNT6, GREM1, IFITM1, SMARCD3, CDKN3, CCNF, DDIT4, ANLN, MAGEA6, SERPINE1, SLC25A34, GNA12, GREM2, RORC, SERPINB1, PLOD1, PRSS3, EVA1C, CTSK, SCNN1B, LAMP3, UGT1A7, C16orf89, PADI2, SLC25A23, FAM3D, MCM5, TRIP13, C6orf132, HMGA2, FCGR3A, VSIG2, UPK1A, CCNA2, LDOC1, E2F1, SASH1, SERPINH1, DMBT1, TFRC, OLFML2B, CLDN10, PMEPA1, IFIT1, HS3ST1, TK1, SH2D5, ZWINT, EIF5A2, PLEKHG6, SFRP1, AQP3, ICAM1, DYNAP, HOXB7, ACTA1, SPRY1, TRIP10, GJA1, TYMP, STRIT1, PGCKA1, UHRF1, CKMT2, LY6E, SHCBP1, KIF26B, S100A7A, TMPRSS11A, DLGAP5, EXPH5, ITGA3, NELL2, KRT14, CYP2J2, PRC1, SMR3B, CHST9, WIF1, MICAL2, MARCKSL1, SYPL2, RAET1E, UBE2T, C1QTNF6, CIMAP2, COL1A1, IKZF2, POSTN, TLE2, FITM1, ASPRV1, TCN1, TMT1A, TMEM238L, TMEM52, RACGAP1, NEBL, PCP4L1, OAS2, PRH2, IFIT2, IL34, CCNB2, LTF, HHATL, COL6A2, CYP4F12, MYL11, CRYL1, SMPX, PRR15L, CAV3, EMILIN1, TNNI1, OBSCN, CDC25B, CRNN, CNTFR, P4HA1, AURKA, GINS1, SPRR3, ATAD2, SFTA2, CDH11, TPX2, NUF2, DKK1, DDIT4L, CXCL11, FUT2, COLGALT1, RNF208, PXDN, ENTREP1, CIP2A, RNF222, FERMT1, SPTSSB, VSIG8, SPINDOC, RRAGD, TNXB, H4C9, GAST, CRYM, SPARC, VIT, IL7R, APOBEC3B, EPSTI1, IFI44L, CAB39L, PPP1R3A, COL16A1, ACOT7, TREM1, CSPG4, LRRC39, SAMD5, COL4A2, MYOC, ECT2, COL4A5, LMO7, RSAD2, JPH2, PRH1, LPIN1, ADH1B, CFD, ZNF114, CIPC, SLC2A4, DAPL1, IGFBP5, RMND5B, VSIG10L, ADAMTS12, UNC45B, ABO, MYL3, NCAPD2, COX7A1, COL5A2, CYSRT1, ACADM, ACTN2, EDN3, WDR54, TAP1, LAMB1, CKAP2L, CD207, PIP, ADPRHL1, MELK, COL6A1, CPXM1, PGF, NRG1, TOX2, MYZAP, STX19, ODC1, MMP1, DNMT3B, TRIM63, TTYH3, SMTNL1, TENM2, SCGB3A1, CES1, ANKRD2, GALNT12, MMP9, AUNIP, TMEM213, CDH24, TRAM2, NCAPG, CDCA8, TPM2, DHRS7C, IFI44, TGM5, IFITM3, TMEM125, KRT31, GTSE1, SMAGP, MYOZ2, LAMP5, RASAL1, LMOD2, MYO5B, DUSP1, PI16, CAVIN3, RAB31, NREP, PLIN5, MLPH, PPL, SLC7A2, THY1, AZGP1, SLC24A3, B2M, KIF11, NEFL, SNRPN, RYR1, TGM3, A2ML1, HOPX, RNASEH2A, PLXNA1, APOC1, GSTA1, PLAAT1, DBNDD1, IFI35, FANCI, KRT17, PLK1, NR3C2, ZNF750, SULF1, ATP1A2, S1PR5, CGAS, EPB41L1, GAMT, EYA2, DPT, NMB, TMPRSS11E, COBL, RAB11FIP1, EVPL, ADGRL2, BUB1B, MMRN1, EFNB1, SPAG5, MAML3, MARVELD1, GPX3, GADD45B, APOBEC2, KRT6A, THBS2, AOX1, EGR1, MMP13, PLAU, ACP5, FBXO40, NMRK2, EXO1, ETFDH, ECRG4, HSPB8, TCEAL2, SNX10, ISG15, SLC7A5, AIF1L, ZFP36, KLF7, CHL1, AGFG2, FYCO1, ARTN, ARSF, LRRC15, NRAP, HTN1, P3H2, NID1, OGFRL1, NCAPH, ASB5, ATP6V1C2, NDRG2, MTHFD1L, HOXD10, TUBB, TGFBI, CLU, AGR2, FRZB, RBP7, THSD4, SLC44A4, KLK11, STK39, BPIFA2, PHYHD1, EEF1A2, CXCL12, LY6K, FOSB, PIGR, SLPI, SPARCL1, SLC5A1, SPNS2, PLOD2, C6orf141, SKA1, AFDN, MMP3, UCN2, SGCG, ST6GALNAC1, OASL, APLN, RTP4, PTGDS, OTOP3, CRISP3, MCM2, GBP6, WNT7B, CCNA1, CYP4F22, RAD51, CLDN17, PLN, PYGM, CENPF, CEACAM6, NEK2, VAV2, PARP12, KRT6B, KRT75, CFAP251, FAP, RAB32, DUOX1, COL12A1, PALMD, SLC37A1, MUC5B, MCM4, STAT1, ENPP4, MICB, SPRY4, TAGLN2, CMPK2, AMPD1, TMPRSS11D, BPIFB1, CEP55, BSPRY, CYP4X1, PARP14, MYO10, LMOD1, TROAP, IGFBP7, PKMYT1, IL33, SFN, RRM2, MUC15, TFF1, MFAP2, FLNA, WDHD1, TRNP1, TM4SF19, PLEKHA7, ORC6, FSTL3, SLC44A3, FTL, TNC, BGN, NEMP1, COXFA4L3, TP53INP2, P3H4, DUSP26, PLIN1, ARHGEF10L, C12orf75, LAMC1, CH25H, PRKAA2, PERM1, PPM1L, THSD1, CHRDL1, XIRP1, CYP27C1, ITM2A, FNDC4, SERPINB11, CDH3, FDCSP, GNLY, SNX31, PLEK2, AMIGO2, NR4A1, MACC1, KIRREL1, UBL3, SYNGR1, MYO5C, GMPR, AGT, COL4A6, ELF5, FOS, TRIM54, FUT3, SHROOM3, COL5A3, MYL2, TSPAN6, MMP2, BNC1, IGFL2, SLC38A3, CCL5, SRL, CEACAM7, CASQ1, CHCHD10, OCIAD2, MAGEA4, SAA2, COL7A1, NRM, CENPA, TNS1, FN1, NUCB2, NMU, ADGRF1, CDKN2A, ESM1, MMP14, HOXD9, DCBLD1, PAX9, MPC1, GGT6, SYNPO2L, APOL1, SMIM5, SPATA18, VEGFC, ELF3, FNDC1, FCGBP, SCN4A, PLPP4, RFC4, ALDH1L1, IFI6, CXCL8, TMPRSS2, NPNT, HLF, TEAD2, KIT, BCAS1, KLF15, COL22A1, DNASE1L3, SMTNL2, RPL3L, SCGB1A1, FADS2, LDHD, PRSS27, SLC16A7, HOMER3, FLNC, LPL, ADIPOQ, MUC1, KLK13, MGST2, HJV, EPHB2, FSCN1, TTC9, ATP12A, SPHK1, HERC5, BASP1, MYF6, C1orf116, MKI67, IL24, SULT2B1, FZD2, ANXA9, LOXL2, GRHL1, KRT4, SERPINB2, SH3BGRL2, SLC16A9, TOP2A, GNE, RAC2, NKD2, TMEM132A, TNFRSF19, CD24, EPHX3, CLDN4, HOXD11, PPP1R27, CHST2, LUM, KRT23, CASP14, LYPD2, GPT2, SORT1, RAD54L, CCN4, SVIL, LGALS1, AGR3, SGCA, CAND2, TESC, FADS1, XIRP2, GPR153, SCGB2A1, UBE2S, COL11A1, IL1R2, RASD1, ID4, CAPN6, GPNMB, COX6A2, ATP13A4, PRELP, HSPB7, MUC4, KIFC1, LYZ, GPRIN1, COL17A1, ULBP2, C10orf71, ZIC2, DOP1B, CCNB1, ANKRD35, PKIA, ERBB3, ODAM, ALDH1A1, KRT16, MGP, HJURP, BICDL2, S100A2, LNX1, ADH1C, SLC2A6, PRAME, MGLL, UPK3B, C6orf58, CXCL9, DNAH17, ACKR1, LIPH, NDRG1, FNDC3B, EPHX1, DEFB1, ITGB4, SNAI2, CAP2, MSMB, LMOD3, SH2D2A, S100A1, CLDN3, LRRC2, MYOZ1, SVIP, NYNRIN, ASAH1, EPGN, LAMA3, CXCL10, CXCR2, IGFBP3, PLAAT3, SMDT1, EPHB6, IL36A, MINDY1, CYP4B1, CA9, TGM1, CSAG1, PADI3, RPTN, PCDH1, KHDC1L, PRB4, COL8A1, CEACAM5, CDCA4, IDO1, DEPTOR, APOE, DHRS9, LRFN4, CACNA1S, ADAMTS2, KIF18B, RGMA, BPIFB2, CMYA5, SH3BGR, ELF4, GRIN2D, SLN, PLEKHB1, CENPM, NEB, SLC1A1, HLA-A, NUSAP1, CITED2, DSG2, GDPD3, ZG16B, LAMB3, PITX1, FHL1, CIDEA, CTHRC1, KRT13, SELENOP, HLA-F, LAMC2, FOLR1, USB1, F2RL2, KLF4, SYT8, CAPN14, ANO1, TNNC1, TACC3, PROM1, TREM2, USP2, DIO2, LGALSL, IQGAP3, STAC3, CDC45, LDB3, COL4A1, KRT78, CHST11, SLC27A6, FXYD1, COL27A1, CRYAB, POF1B, LOX, EN1, CILP, CHPT1, ALDH9A1, PDPN, CSRNP1, PDCD4, CCL11, FBP2, CKM, DDX60, MPP7, ATP2A1, EHD3, SLC25A25, CES2, MAB21L4, CGN, DEPDC1B, KIF3C, NDC80, WARS1, MMP12, MYH2, MYOM1, CRCT1, CA3, APOD, MAPT, KIF4A, CDT1, H2BC5, FNDC5, KRT84, CYP27B1, DES, H2BC12, C15orf62, FUT6, GJC1, TMC5, TEDC2, GPD1, CYP27A1, CACNG6, DEGS2, SMYD1, MFAP4, HOXC13, MAPKAPK3, LCN2, GALNT18, PLPP3, HSPB6, PHLDB2, CSF2, PDK4, RAD51AP1, PPP1R12B, PROCR, ZNF185, SORBS1, PSCA, MYBPC1, ATP6V0A4, UBE2L6, BLNK, STC2, DUSP5, RPL39L, LRG1, FAM3B, N4BP3, ADAM12, TCEA3, SLC16A6, RMI2, PPDPFL, C1orf210, SOCS1, MSC, LRRN4CL, ACP3, KRT3, ARPC1B, KLHL40, PCSK9, CRACDL, MMP10, KRT76, AQP5, ORC1, SERPINB13, SPRR2G, KRT7, KPNA2, ROR2, PRB3, HLA-B, BOC, ATP1B3, TMOD1, CFTR, CLIC3, ABLIM1, COL1A2, CEACAM1, NICOL1, CCL28, CDCA3, HRC, EPS8L1, LCE3D, MYPN, SLC2A1, MYBPC2, EPHX2, IFIT3, ZBTB7C, AMOT, SPRY2, DTL, CSRP3, MYOM2, MT1A, KIF20A, PRR4, MYH11, TYMS, ARSI, PLA2G7, CERCAM, CLEC11A, MUC21, SCRN1, CRTAC1, RECQL4, COL3A1, TRDN, PPARG, ABI3BP, RNF225, CDCA5, MT1M, SUSD4, CYP3A5, FADS3, SLC15A3, SUCLG2, KLHDC7B, ABRA, CDK1, GMDS, PADI1, CASQ2
